Source: Rummagene, which extracts columns of genes from supplementary tables. Genes are given as human symbols even where the study used another organism, and not in the table's order.

Genes (25): B3GAT1, CCR2, CCR4, CCR5, CCR6, CCR7, CCR9, CD14, CD19, CD38, CD4, CD40LG, CD8A, CTLA4, CXCR5, ICOS, IL17A, IL2, IL22, IL4, ITGAE, KLRB1, LAMP1, NCAM1, PTPRC
Column: jiz064_suppl_supplementary_material.docx-0-Antibody
Caption: Click here for additional data file

Genes (9): B2M, IFIT2, IFIT3, IL18, MX1, OAS1, OAS2, OAS3, RSAD2
Column: jiz064_suppl_supplementary_material.docx-1-Gene
Caption: Click here for additional data file

Paper: PMC6548897
